Paper: PMC12219977
Gene lists read by software from the paper's tables and supplementary files (Rummagene). Names were converted to human gene symbols, whatever the organism studied; row order is not kept.

Column: 13075_2025_3592_MOESM1_ESM.pdf-1-Gene
Genes (13): SEMA4B GAPDH DLG4 CXCL8 CCL2 MMP1 IL12B B2M IL6 DCBLD2 TNF RPL13 MMP3
